Paper: PMC11994317 (part 2 of 2)
Gene lists read by software from the paper's tables and supplementary files (Rummagene). Names were converted to human gene symbols, whatever the organism studied; row order is not kept.

Column: mmc2.xlsx-supplementary_table_5-UC-yellow
Genes (456): NKTR PTGER4 KLF4 SBF2 ALS2 UPF3B UBE2K PRNP CDK8 SLC25A12 ING3 ING1 NUP153 TATDN3 PEX13 RNF103 HSPH1 GLMN C7orf25 CASK DDX59 PIK3CB SLC71A2 RASA2 SGMS1 CLDN23 MFF RIN2 BCL2L2 STXBP3 TRIT1 TAF1L RCL1 PDZD8 CRYZL1 TM6SF1 MIOS KLF3 WDR47 QKI CHMP1B FBXO34 ADAM10 TBC1D23 GFM1 CBFA2T2 INO80D NUDT9 KIAA0753 ZCCHC8 JMJD1C ZFX CSPP1 PCNX4 PDE7A PTPN12 SENP6 CCNL1 TRIM37 MMD HSF2 STIM2 RSF1 ATF2 THOC1 KIDINS220 HIVEP1 TEX2 KIF5B TMOD2 KLC4 PTPRO ZNG1E CLCN6 DDX60 RAD23B KIFBP C5orf22 RSBN1L GET1 EIF2AK3 SLC4A1AP CHN2 TCEA1 LONRF1 KCTD18 CRY1 SPIRE1 SIAH1 DICER1 AHR CLPX CTR9 TBC1D9 SLC23A2 TRAK1 NHLRC3 TSNAX RRM2B RUNX2 FAM91A1 UBN2 ZC3H7A SLC25A43 NOAZFP MEF2A GOLPH3 PARP11 PACC1 ARIH1 ALDH5A1 MAPK9 MAT2B REV3L DDX10 PRMT3 HNRNPH3 WDR11 PNMA1 SCAF8 ORC2 SGK1 CD55 SMC3 ATP2C1 POLG2 SLTM PRP4K NARS2 RNF13 ZNF217 N4BP2L1 RAPGEF2 ACSL3 NPTN PGM3 PEX1 BPNT2 F2RL1 NHS GABPA TRIM23 EGR1 BTG3 SLC25A36 REV1 DNAJC24 MAFB FASTKD3 RAB28 SF3B1 TAF4 UHRF2 LPIN1 SDCBP ATG4C TOPORS ZNF789 PIGN NFE2L3 DLAT STX2 RNF19A IFRD1 FUBP1 ARRDC3 PTPRC S1PR1 OGFRL1 TOR1AIP2 ABHD3 RAB27A GNG2 SHTN1 PPP1R8 CIPC MGAT2 CEP192 TXLNG PHC3 WIPF1 RALGAPA1 TTF2 SMAD4 EPHA4 HK2 ANKAR AMMECR1L WDSUB1 PELI1 PDCD4 SLC30A1 CA2 KLHL8 GLT8D1 PRKAR1A SLAIN1 RNFT1 ANKRD10 LRATD2 ETNK1 LRRC8D RAB21 CEP120 MAP3K8 PON2 AFF4 ETS2 RNF146 ARID2 WDR20 EXOC1 TSPAN13 CDC42EP3 VPS4B TAF2 RCBTB2 GOLM2 PLEKHF2 DOCK7 AASDHPPT PRPF38A ZEB2 SLC39A6 AFF1 FASTKD2 WDR44 COG3 MFSD8 TRMT1L RECK ZSCAN9 TRAF5 SWAP70 PGRMC1 PELI2 NUP54 IDE SLC12A2 SRBD1 KLHL5 MSANTD2 MCFD2 KLHL42 SPTLC1 DMXL2 LMBR1 ELOVL5 FBXO3 CYBRD1 PROSER1 HYCC2 MTM1 RBM47 PNN PIGB SLC40A1 DAPK1 PLEKHA3 DSE ACKR3 HHEX HERC3 MARS2 NEK7 KDM6A ENOX2 MAGEE1 HDAC2 ANKRD13C NEMF PLAGL1 SQLE CMAS TRIM24 SLC11A2 CDV3 EPB41L3 ARMCX3 B3GNT2 DIP2A TP53BP2 UBE2V2 MEX3C KLHL6 ARRDC4 DNAAF9 RRN3 TMEM168 GPD2 IER5 CRLF3 FIGNL1 CCNG2 GOLGA5 DIS3 UCHL5 EIF3J PID1 NR2C2 KNTC1 UBA5 LRRK2 SLC15A4 GBE1 RPRD1B ARMCX1 KLHL7 ZFP36L2 CHCHD7 SUGT1 GTF2E1 SNX30 WRN TCF12 SLC10A7 GFPT1 KIAA0232 UBR5 PDPK1 ZNF230 CCZ1 EDRF1 RAB5A HDIP1 MBD2 MTO1 RCAN1 SLBP TMF1 PRDM10 DDX3X PANX1 SLC71A1 YTHDC2 ATMIN CLINT1 SEC23IP TAF5 CSRNP2 SRSF3 MTNAP1 OPN3 ENOPH1 RAD17 AGTPBP1 UFM1 EXD2 FUBP3 WDR19 PRELID3B DBR1 TPP2 ZNF333 E2F3 DENND11 TNFAIP8 UST FRS3 GSAP TSEN15 WDR91 CCDC117 AGPS RALGPS1 CAMSAP1 AP4E1 OSBPL9 PCMTD2 DPYD CREBZF SLC9D1 PHF2 MLLT10 GNAQ CEP43 YPEL2 MTRF1 ASCC3 SIMC1 SPRTN TBC1D31 CAPN7 EHBP1 CMTM4 SNX1 CHORDC1 RGPD8 CYTH3 PURA PDE3B OSBPL3 MORF4L2 DMTF1 TBCK RB1 ICE1 MTMR12 HSD17B12 NNT DNAJC27 TTF1 ZFAND5 ARL6IP6 SLC16A6 TSHZ1 ATP8A1 STEAP4 ADNP SLC35F5 ARFGAP3 ZNF350 MORC3 SEPHS1 RREB1 CYP20A1 SMPDL3A SLC35A3 PTPN2 GCLM MAP2K4 FSAF1 TMEM43 SLC25A13 NPHP3 ARMC8 HNRNPF WAPL HERC4 STAM PHLPP2 SEC24B ZMYM4 LCMT2 BLTP3B FAM120C RNF145 SLC33A1 RIOK1 RAB40B PPP1R3D DCK TIGAR ZBED4 ERLIN2 CDK14 NCK1 CHD2 SEC23A STXBP5 IRS2 ANKRD27 ISOC1 STAM2 CSGALNACT1 PDHX

Column: mmc2.xlsx-supplementary_table_5-PBC-brown
Genes (736): SYPL1 ACOT13 NME1 MRPS17 MRPL11 HPF1 BEX2 BTLA RPS3A GEMIN6 YWHAB HACD3 CDK2AP2 ICAM2 KHSRP RPL30 PMVK CALR CLEC2D RPS15 RNF7 UBA52 UQCC5 NIFK RAB33A SSR2 BANF1 VKORC1 TMEM160 EBPL PRDX1 C19orf12 E2F5 UQCRHL CDCA4 TMEM106C RPL36 SDHAF3 TRAPPC1 TMEM230 SLC25A3 NSA2 MRPS26 CSNK2B PSMA5 CELA1 SNRPB CHLSN NOP16 LGALS1 CA5B ZNHIT1 NAA20 NUDC RGL1 ECI2 KAT14 TCEAL3 S100A10 MED10 UXT PSMB10 MCEE PSMB4 HLA-DMB TIMM8B EBNA1BP2 NRDE2 PPA1 MRPL23 RPS14 RPL32 EIF4E2 AIMP2 NOP58 SRP19 RPS27A FABP5 AKR1A1 FH TPI1 RPL10A MPV17 TRAPPC6A AIP LGALS2 MOCS2 IMP4 HPRT1 RBM43 MRPL39 RPS8 NDUFV2 LSM2 NDUFS5 PSMC3 ITGB1BP1 CAMLG AAMDC DNLZ PEA15 MRPL51 MT1X TRAPPC2L MRPL46 SRP14 LSM10 HLA-DPA1 SNRPA1 RPL18A CCDC106 EXOSC7 U2AF2 CFAP68 DSTN SDF2L1 THYN1 RPL36AL RHOC NUCKS1 NDUFB5 U2AF1L4 MRPS28 LYRM2 PNPO TECR CNIH1 CIB1 MRPL33 BOLA3 NDUFAB1 SMIM11 FAM43A PBDC1 PSMA1 DIMT1 CKS1B MRPS18C GTF3C6 PIGP YIF1A SNURF XXYLT1 RPL35A CDC26 ADPRM TRMT112 NMRAL1 EMC6 AUTS2 ANTKMT PPIAL4A COA3 SAMD4A SLC25A4 ACAT2 BRIX1 NUDT2 TMEM147 FRG1 MGST3 PSMB2 KLHL29 RPS21 PCSK5 ERCC1 AKR1B1 LAGE3 SCIMP ZNF585A GIMAP1 AFF3 TMEM14A TMEM205 COMMD3 RPL27 PSMB7 RPS26 DUSP23 SUCLG2 UQCR10 UBL5 TMA7 MRPL50 SLIRP NSMCE1 CEP41 COX5B STX8 ATP23 THOC3 PARK7 NSMCE4A TMEM208 CCDC28B NEDD8 RPL13 MRPL9 MRPL21 MRPL53 MRPL45 EEF1B2 PSME2 UBE2G2 CSTB LCMT1 MIX23 CHCHD2 ANXA2R COX14 RNASEK GAR1 PSMA3 EBAG9 RWDD1 DDT SSBP1 OLFM1 PPIL3 MRPL58 CLTA TADA1 RSL24D1 DPY30 IFT25 TMSB10 NUDT5 PSMD8 STIP1 MRPS18B NXT1 MTX2 CHCHD10 RPP40 HNRNPUL2 BATF3 MTA2 HINT2 FAU IMP3 TPRKB DRAP1 GSTP1 GNE TOMM40 RPL14 FBLN5 COX6A1 MRPL14 MRPS7 MT1F NDUFA13 SERTAD2 ARPC5L VAMP5 SS18L2 ENY2 GTF2A2 ABI3 DBT PET100 GSTO1 RPL39L RFX7 AVEN PLGRKT CD79A ZC2HC1A FMC1 GTF2IRD2B NDUFA12 ZMYM6 ALG5 TOMM5 FCRLA ACAT1 TOMM6 RPS24 BST2 PTGES2 ASGR1 BRK1 MRPL17 NOSIP PSMA4 MRPL34 DYNLT2B SNRPD2 ZFAND2A USP1 MALSU1 MGST2 AP1S1 DYNLRB1 MRPS21 PSMG4 SSR4 COMMD5 HLA-DMA MRPS11 PDCL3 MRPL32 PSMC5 COMMD1 COX8A TOMM22 NDUFB6 CMTM8 RPS19 MCUB MAD2L1BP TMEM126A TRPT1 TMEM126B RP9 LTA NDUFC1 UQCRQ PPHLN1 DDX47 BACC1 ANAPC16 RAP1GDS1 EEF1E1 NIP7 TMEM243 PSMA6 RBIS NDUFA11 RPS17 NDUFB8 CHMP4A FEN1 VSIG1 LSM5 GTF2H5 HIGD2A HSD17B8 RNF181 UQCRB ROMO1 CCDC50 EMC4 ETFB COX16 ELP6 MRPL52 NUDT14 UBE2E2 GTPBP8 DCXR RPL39 WDR33 CCL3L3 WDR54 LBHD1 POLR1H LSM1 DEMA1 RPS10 TOMM7 RPS7 ACAA2 EIF3F CISD1 TAMM41 ACYP1 C15orf61 EID3 HCST ATOX1 HMGA1 MANF MRPS24 ZNF22 COPS8 CRIP1 RANBP1 ZNF329 BUB3 URM1 DFFA METTL21A NICOL1 HSD17B10 DUT NDUFS8 SERGEF RRAS PFDN1 MRPL54 SUSD3 MRPL48 NDUFS7 RPS18 TSTD1 TMEM134 PTRHD1 RDH14 RPL34 TMEM179B LAT POLR2F COX7B C1QBP ADK RBM39 OPA3 NMRK1 STMN1 SNRPC SAT2 HDDC2 HIRIP3 PSMG2 RPL18 ACYP2 PFN1 NDUFS3 TLE5 GLRX3 SNAPIN CCDC34 NDUFA3 ZNF428 DUSP14 COMMD4 DHRS4 TAF10 TXNDC17 RPL23A NAA38 DIS3L CWC27 LDHB TMEM256 CCDC167 CCDC59 BORCS7 RPL24 MAL ZNF296 CXXC5 NDUFA7 APEX1 OARD1 POMP RPL31 CACNA2D3 TRAPPC4 POLR2G EIF3K NDUFB11 PLAC8 PSMB6 MRPS30 DEXI TMED3 MRPL43 VAMP8 SCNM1 CD52 MRPL20 MRPL41 ARMCX6 PPP1R35 MGMT ARL2 KRT10 COX7C MRPS15 OXLD1 DYRK4 ALDOC RING1 RPF2 HNRNPUL1 CCL3 BATF TSLIG2 UPF2 CNTNAP2 WDR83OS POLR3GL IFFO2 PDHB CKS2 NDUFA9 FAM89A HDDC3 SDHAF1 H4C3 ZNF721 CEP15 SNRPF DPM1 ANAPC10 EIF3H KLRB1 COXFA4 TIMM22 NAXE NHP2 SPCS1 PLAAT4 GLOD4 TMEM14C AQP12B NICN1 MAGOH NGDN NDUFA8 MRPS12 LY86 TIMM9 TRA2B CETN3 MRPL22 RPL17 TMEM35B DGUOK ZNHIT3 HINT1 TMEM60 RPS13 AURKAIP1 GGACT ALYREF COX7A2 C1orf162 RPL21 MRPL3 SEC61B NDUFA1 CLNS1A RPS3 BANK1 SIVA1 CD48 RPA3 MRPL18 RFC4 MT1H RPL12 SMIM19 SLC66A3 POLR2I DRC2 BCL11A SCAND1 EXOSC9 RPLP0 ADSL NDUFS4 GPR18 UQCRFS1 CST3 NDUFB10 POLR2H HOXB2 NDUFAF2 PAFAH1B3 MTRFR NDUFB2 RPL26L1 TSLIG1 MRPL24 CMC1 RPAIN NOL7 RPL37A SUB1 COX6B1 DCTPP1 BCL7C COMMD6 RPL38 FAAP20 MIF SERF1B SF3B5 COX7A2L UFC1 MRPL13 GSTM3 SLC25A26 NDUFB3 SPCS3 SRPRB CENPN AKR7A2 PAK1IP1 FIBP LYRM4 EXOSC1 BAX MRPS33 AKR1C3 FKBP2 COX6C AK2 SRPK2 COPE RHEB NDUFA2 SEC11C PPA2 FHIT TMEM258 EMP3 B4GAT1 MRPL35 COX5A RNASE6 SOD1 PHPT1 CLEC10A TCEA2 DPH5 RPS5 NME3 RPL35 RPL27A TCEAL8 CENPB FKBP11 RPS6 TMEM141 TCEAL4 EMG1 C19orf53 SARNP TBCA TRIAP1 ANAPC11 CHCHD5 METTL5 ATP6V1F MDH1 SDHC CWC15 PSAT1 C12orf57 OSTC AKR1C4 SSB DNAJC9 CD3D ZSWIM7 MACROH2A2 EAF2 CNPY2 PDCD5 HADH COX17 MRPL36 ATRAID TSR2 PHYH RPL19 RPS20 PRICKLE4 SEC61G EXOSC3 MAGEH1 POLR3K CACYBP HLA-DPB1 FBL TCEA3 PDZD4 PUS3 PSMG1 ECHS1 PPIL1 RPP21 KRTCAP2 CCT3 CUTA RPS25 SUMF2 RRP15 CD79B FXYD5 ABRACL SNRPN CUL5 C1orf54 SNRPB2 RPS4X TRAPPC2B ITGB3BP LAMTOR2 PPIH PTS POLE4 EXOSC8 RPL7L1 SNRPG NT5C UQCC2 PAOX MRPL1 RPL26 RAN EDF1 LAIR2 APRT GON7 DAD1 MRPS6 VEGFB DBNDD2 RPS9 MRM3 LSM7 PQBP1 RPS27L GPX7 DCTN6 SNU13 LSM3 SPAG7 CCDC12 CMC2 CFAP36 CCL5 RPS29 NFX1 PTPMT1 NUDT7 YEATS4 MRPL15 POMC SKIC8 ERH

Column: mmc2.xlsx-supplementary_table_5-PBC-yellow
Genes (513): NOL9 TBC1D10C LEMD3 CWF19L2 ACTR1A RUSF1 OXSR1 ZSCAN32 EDC4 CLEC16A SLC20A1 TRRAP ADCK2 ADAT1 CNST RBMX ABCF1 MAP7D1 SETD1A MXD4 HNRNPR SRP68 SURF4 GMEB1 SCRN1 ZNF696 ADGRG5 PLCH2 MAT2A KIF2A POMGNT1 TATDN2 DDX54 NELFCD VPS51 RNMT XAB2 DCAF4 FAAP100 SLC52A2 CRTC3 CALM1 FOCAD TECPR1 DPYSL2 RASA3 DDX23 NXPE3 UBXN4 TLN1 ITPR1 ARHGEF6 CD99L2 ZC3H4 GCSAM PDXK TCF25 MTHFR NPC1 SURF6 PPRC1 ALKBH5 TNIK CDC25B SIDT2 CYTH1 EVL NDRG3 ARID3B CARD11 RBM14 WDR36 PTCD1 FAM3C BBX ARHGEF2 AP3B1 MYO1G CBX7 SRSF6 NHERF1 P3H1 FNBP1 POLR2B FYCO1 EXOC2 TYW1B TRMT13 APBA3 SAFB ZBTB43 PLAGL2 M6PR NUP205 PIK3C2A WDR48 SLFN5 BRPF1 POLG MEF2D ESYT1 PRPF8 TYW3 CSE1L CMTR2 LUZP1 EHD4 RABGAP1 UTRN IRF8 TESK1 P4HB TIAM1 ITGAL GIMAP8 SAMHD1 DDX18 BFAR TOP3B CDC40 MFNG L3MBTL2 BOP1 SARS2 CACNA2D4 CHFR DDX50 SGSM2 PNPLA6 DUS3L TRPV2 LLGL1 MDC1 UHMK1 PRKCQ RRP1B DENND4B GANAB SPEN ERCC5 RHOU PRKX SPHK2 XPO5 GRAMD4 COPB1 PAFAH2 ITK DHX38 CCDC97 RBL2 ARHGAP45 ESYT2 MLLT6 EIF2A KCNA3 MYCBP2 FBXO31 GALNT11 EWSR1 NUP210 REXO1 WDR70 PPIA P2RY8 SNAPC4 PACSIN1 AP3D1 CUL9 RASSF5 MAP4K2 CD6 HNRNPM SLC46A3 ACLY CCSER2 SSRP1 GID8 FAM217B LAMP1 MCM2 TMEM123 NELL2 ELK1 TTC31 ACSS1 SPRING1 ZFPM1 XPO1 SMG5 CHST12 UBE3C PI4KA TMED5 MAP2K1 TMEM268 ANXA1 ASXL2 PDE4D PUF60 PLOD3 TSR1 LIPA CCNF HERC2 CCDC88C RAPGEF6 PCNT USP5 EML4 KAT2A XPC TNFSF8 SEC61A1 SNRNP70 TTLL12 EFR3A STAT5A CDK6 PPP1R16B SF3B2 TIMELESS PAN2 MORC2 DCTN5 FAM107B FLNB NAT10 SEL1L3 ARMC7 RCC2 EEF2 UBA7 DHX30 ATP13A1 TRIM8 MPHOSPH8 COQ8A NSMF CPSF1 HMGXB3 SPOCK2 CNDP2 WRNIP1 CNTNAP1 GSE1 PREP SMARCAL1 PTPN11 GPR132 AHCY ZNF672 ELF1 MYL12A MEF2C DHX16 ERMP1 MNT TM9SF4 HEATR6 NUP93 WDR59 RASAL3 NCOA7 KAT6A ZBTB20 DNMT1 ASNSD1 PTDSS1 SUN2 SUPT16H P2RY11 SLC35C1 PPFIBP2 HELB MTMR14 PTBP1 WDR82 SKIC3 POLRMT ARHGEF3 NFKB1 ATP1A1 DOCK9 SEC16A EIF4H TJAP1 FCSK CEP350 JADE2 ANGEL1 VOPP1 AFG3L2 CHTOP CTCF ELF4 SECISBP2 BRD2 ARID5B BTBD2 RIPK1 BHLHE40 CRY2 SLC37A1 HCFC1 RFX1 NUDCD3 ARHGEF18 STT3A ZBTB40 PDIA6 TBC1D9B PYGB FAM117B HERC1 PARP1 HSPA9 YARS1 UCKL1 HDAC1 CUL1 ITPKB TMEM131 GNG7 BRAT1 SARAF NDRG1 LEMD2 IL10RA AARS1 DLL1 ITPR3 TIGD5 NOLC1 CSK STK38 KANSL3 SRRM2 SRRT TRIM26 NCAPD2 PABPC4 SPTAN1 PUM2 TMC6 TRAM2 EFTUD2 SEMA4D PARP4 ZFHX3 EML3 INTS1 DOCK2 LMNB2 CLIP4 SHPK ZBTB42 CPNE3 TEX10 INPP5E NCLN GATAD2A NOMO3 SFXN1 HSPA8 TGFBRAP1 SLC7A6 SLC8B1 PLEKHM2 HPS6 PRKCH PI4KB SUV39H1 IMMT TMBIM6 YEATS2 EFCAB14 ZNF512 PHACTR2 MAN1B1 NCKAP1L CTDSP2 GIMAP4 PELP1 RABEP1 TNS3 PSMD2 AGPAT5 HKDC1 ZBED1 LRFN3 NSUN2 TPP1 GEMIN4 METAP1 EP400 RANGAP1 GTF3C2 NMT1 ARHGAP1 RPUSD1 PHRF1 MTOR PLCB2 DNAH1 TGFBI ITGB7 MBTPS1 CEP78 MAPKAPK3 WDR6 KLF13 PPP1R11 CERS6 IWS1 ACAD10 MDFIC INTS5 CLCN7 CSF1R PTPN1 DOCK11 EZR TXLNA ZNF319 TXNDC12 NPAT FAM168B BTN3A3 ZNF317 ZDHHC8 ABHD15 TRIB2 SCAP IKZF1 DERL1 CALHM2 CLPTM1L AKNA RAB11FIP3 KMO BAP1 PAFAH1B1 IRAK1 RETSAT CCDC92 VARS2 DYNC1H1 ATG2A SMARCAD1 IPO7 NDST2 TP53RK PGAP3 LRRC14 ZNF337 SLC35E2B FTO PIEZO1 DIAPH1 ENO1 ZNF45 KATNB1 RNF220 POM121C SBF1 TOR3A PPP2R5E NRROS POLR2A TRIM11 UBAP2L TOP2B ERCC3 FAM171A1 BTBD6 ST3GAL5 LZTR1 MTMR4 BIRC3 ANAPC5 RASGRP2 MEPCE SIN3A UBL3 ADCY3 TBC1D13 NBAS WDR46 ZNF609 GGA2 INPPL1 HGS ARL1 PSME3 TRIM32 PDXDC1 EVI5L SKIC2 TP53BP1 TINF2 DENND1C SPTY2D1 TBC1D2B PSD4 PCSK7 CBX6 SUSD1 ARHGAP4 IL2RB CSNK1G2 TRABD NISCH

Column: mmc2.xlsx-supplementary_table_5-UC-blue_PBC-brown
Genes (45): GNGT2 CD3E CLIC3 VPREB3 APOBEC3H TPPP3 HLA-DOB PLAAT3 IL32 SMAGP BLK DBNDD1 TNFRSF13B EBF1 HLA-DOA CD19 PDE9A DGCR6 SPIB KCNG1 CHI3L2 BEND5 NCR3 PLPP5 NTHL1 GZMM ASCL2 ISOC2 MSC CD160 EXOSC5 PHGDH VAMP2 PNOC CCDC107 ABHD14A NIBAN3 TNFRSF13C CD72 NTPCR PTGDS PASK GNB1L FCER2 HOXC4

Column: mmc2.xlsx-supplementary_table_5-UC-red_PBC-brown
Genes (10): ID2 RBM34 PCNA UAP1 NUCB2 SH3YL1 MS4A1 MNAT1 RPF1 GMNN

Column: mmc2.xlsx-supplementary_table_5-UC-turquois_PBC-brown
Genes (30): ZNF593 NDUFB7 CBX5 GTSF1 KCNIP3 BCAS4 MTFP1 PPP1R14A RRP7A SNRNP25 CATSPER1 SKA2 IL25 LRRC26 DPM3 NPM3 NENF PTRH1 STX1B UQCC3 POLR2L PXMP2 SNTA1 IFI27L1 VPS25 GAMT METTL26 ANAPC15 GCHFR CCNB1IP1

Column: mmc2.xlsx-supplementary_table_5-UC-yellow_PBC-yellow
Genes (27): HECTD1 LRRC8C TXK ITGA4 STT3B HPS3 DOCK10 RBM26 KIFAP3 NUP160 JAK1 CNTRL IARS2 WDR37 HEATR5B SUN1 PTGER2 AIRIM IREB2 TMED10 STK39 PRRC2C ZCCHC14 EDEM1 QSOX2 CLASP2 LRIG1

Column: mmc2.xlsx-supplementary_table_5-UC-blue_PBC-yellow
Genes (51): DMWD KIFC2 RDH13 PNPLA7 NUP188 EPHB6 DGKQ ATRIP RAVER1 ZNF827 ZNF263 OSBPL5 ZNF573 CARMIL2 LONP1 VIPR1 BLTP2 GPAT4 AEBP1 ENO2 SF3B3 PDGFRB RAB11FIP4 GTF3C1 ACACB FASN VASH1 MED24 TLE2 CAD SH3TC1 COG7 TTC16 RAB11FIP5 PDGFD NOD1 PLXNA3 TMEM63A LAMA5 POLD1 CARNS1 RAD9A TUT1 RAD54L2 SOX13 SLC27A1 ARHGAP10 FCRL3 CLDND2 TCF4 EIF2B5

Column: mmc2.xlsx-supplementary_table_6-Group; mmc2.xlsx-supplementary_table_7-Group
Genes (33): CD160 YTHDF3 CXCL10 GAPT PRKCZ CTSW OGG1 EID2 HNRNPA0 RTN4 DUSP3 MAPK9 PTGDS VPS35 IFNAR1 YTHDF2 TLR5 IL4R PTPN2 TNFSF10 MAP3K1 TSPAN3 IL18RAP IL32 IL12RB1 PUM1 MMP9 EIF2AK2 WDFY1 SPP1 BANF1 CLC CHST2

Column: mmc2.xlsx-supplementary_table_8-Gene
Genes (5): IL32 TSPAN3 EID2 PTGDS CD160
